Paper: PMC10847363
Source: Rummagene, which extracts columns of genes from supplementary tables. Genes are given as human symbols even where the study used another organism, and not in the table's order.

Column: fcell-12-1308102.nxml-TABLE_1-RBP
Genes (9): RBMX MSI1 MSI2 IGF2BP1 IGF2BP3 IGF2BP2 YTHDF1 HNRNPD NONO

Column: fcell-12-1308102.nxml-TABLE_2-RBP
Genes (10): IMP3 IGF2BP3 NONO MSI1 RBM38 RBMX YTHDF1 IGF2BP2 RBM3 HNRNPD
